Paper: PMC4035273
Gene lists read by software from the paper's tables and supplementary files (Rummagene). Names were converted to human gene symbols, whatever the organism studied; row order is not kept.

Column: pbio.1001871.s029.xlsx-Sheet1-Unnamed_3
Caption: aminoacyl-tRNA biosynthesis; and (ii) neurotransmitter signaling (dopaminergic synapse, cocaine and amphetamine addiction) (Figure 4a, **Table S14**)  Functional modules comprised of metabolites and pathways showing human-specific changes in PFC. The modules (metabolite groups) are listed in the order depicted in Figure S10. For each module, metabolites, pathways and enzymes are listed. The difference in concentration levels of each metabolite between humans and chimpanzees and rhesus macaques is given next to the respective metabolite. The negative sign of this difference corresponds to lower concentration levels in humans (shown in blue in Figure S10), while positive sign corresponds to higher concentration levels in humans (shown in red in Figure S10).(XLSX)  Click here for additional data file
Genes (8): ACAD8, CREB3L1, GNG7, HBB, MT1X, PAPSS2, VARS1, VARS2

Column: pbio.1001871.s032.xlsx-Sheet1-Unnamed_3
Caption: metabolic changes representing separate functional units were also observed in other tissues (Tables S16, **S17**)  Functional modules comprised of metabolites and pathways showing human-specific changes in kidney. The modules (metabolite groups) are shown in Figure S12. Organization of the Table is analogous to Table S14.(XLSX)  Click here for additional data file
Genes (6): ADH1C, AOX1, DDC, HPD, MAOB, PAH

Column: pbio.1001871.s030.xlsx-Sheet1-Unnamed_3
Caption: energy production (oxidative phosphorylation); and (iii) amino acid metabolism (histidine, β-alanine metabolism) (Figure 4a, **Table S15**)  Functional modules comprised of metabolites and pathways showing human-specific changes in skeletal muscle. The modules (metabolite groups) are shown in Figure S11. Organization of the Table is analogous to Table S14.(XLSX)  Click here for additional data file
Genes (12): ADH1B, ATP6V1E2, COX7C, DHDH, EHHADH, EXTL1, HECA, HS6ST1, IL6, PGAM1, SUCLA2, UBE2L3
